Paper: PMC4762598
Source: Rummagene, which extracts columns of genes from supplementary tables. Genes are given as human symbols even where the study used another organism, and not in the table's order.

Column: v1.xml-Table_2-Unnamed_18
Genes (5): MIPOL1, ADRA2A, IGSF9B, ZNF578, SLC6A1
